Paper: PMC11542038 (part 1 of 2)
Source: Rummagene, which extracts columns of genes from supplementary tables. Genes are given as human symbols even where the study used another organism, and not in the table's order.

Column: 12276_2024_1316_MOESM3_ESM.xlsx-Supplemental_Table_2-Supplementary_Table_2_List_of_genes_with_differential_translation_efficiency_ΔTE_or_mRNA_expression_ΔmRNA
Genes (1227): LBR SCML2 MKNK2 HTATSF1 ERP44 USO1 MCMBP PEX19 SUPT16H DUS1L LGR4 HLTF H4C8 DYNC1I2 NASP SEC23A CENPK SMUG1 TMX3 ATP2C1 SELENOM LRRFIP1 HBS1L ADAM11 LRPPRC NUCLEOLIN SREK1 PCGF5 PDCD4 ATP1B3 GRN LAMP2 CREG1 PRPF39 CYC1 RPL28 DYNLL1 IGFBP7 CENPA TSLIG3B IL17RA MCRS1 TTK KARS1 SELENOF SCFD1 ELOVL5 RBM25 QKI NR3C1 AMOTL2 CST3 DENR PRPF3 SEC63 UAP1 RIMOC1 UBE2G1 STRAP MKLN1 ZDHHC24 CBX5 RNMT FXR1 HNRNPR ARCN1 ASCC3 LPGAT1 MRPL45 TUBB4B PSMA4 WRN MIDN RAD50 CEP57 DBNL SERINC3 CSDE1 GALK1 CWC27 BAZ1A EIF3A DAG1 DSC2 TFRC SIGMAR1 AGTPBP1 XIAP USP7 GPSM1 USP8 DIS3 ACOT9 ATP1A1 IRAK1 M6PR OSBPL11 APC2 KNTC1 ADAM10 CSNK1A1 LRRC1 SAR1B LRPAP1 NAA50 SDHAF2 PPP1R12A CUL2 DPM3 CCDC77 SLC16A1 GPX8 BCLAF1 CPNE3 COCH PBK ELF1 CLINT1 EXOC6 TMEM50A RAB3GAP1 SPDL1 FDFT1 MYO9B MRPL34 CEBPG BAG2 SHTN1 ADM DEPDC1 RANBP6 MIF HSD17B12 VPS29 KDM5A PPM1A LSM1 LRBA SNAP23 HS2ST1 EXOC5 HDAC1 ZRANB1 DSC3 SEPTIN10 AJUBA ATF6 PRDX1 ELF2 ACTR3 CCDC14 CSTB ECT2 PAK4 PLD3 TROAP NDUFAF4 EIF1AX SF3A2 ATP6V1C1 PGP KIFAP3 NTN1 CCDC47 IREB2 EPRS1 DDX46 WAPL PIK3C2A TMEM33 RNF168 COL18A1 MCM6 XRN2 SOAT1 ZC3H15 NRAS ORC4 MATR3 CLTC RPL13A UBA52 EIF5 N4BP2L2 XRCC6 UBA6 PSMA1 R3HCC1L KIDINS220 FBXW5 SIVA1 MAP1S RPL36 PPIB CHUK LGALS3BP PCLAF PON2 NDUFA10 NF1 NOP58 H3C10 RAD23B LSM3 BAZ1B FAAP20 PAIP2 RAB21 CGGBP1 RAB1A GTPBP4 EIF4G3 TOPBP1 FRAT2 SEPTIN11 BBC3 RBM12 DNA2 ZRANB2 PPP1R14B PKMYT1 GPBP1 ANXA5 CD2AP BRCA1 NDUFA9 NRARP RB1 MRPL51 FAU ATP6V0A1 NAA15 KIF23 PPIG SETD2 NBN RPS17 ZMPSTE24 RIPOR1 SPTBN2 ATP6V1B2 PPP4R3A METTL26 GNB4 KPNA1 TGFB1 SCAF8 PHF20L1 SIRT6 RPL10A TBK1 ANAPC1 SMG1 CENPF HNRNPH1 HSPA13 PFN1 RPL31 CUL3 TP53BP2 TTC1 TBL3 TEAD1 DYM HDGFL3 AMZ2 NDUFA13 PKN2 UTP20 HSP90B1 EXOSC9 TAX1BP1 STRN3 CCNI CEP55 ANP32E ABCD3 RPS16 DDX54 FLNA HSPG2 TMPO RAB6A TBCA HSPA8 SLC39A10 CTSV SDCBP WDR3 CDC5L DIS3L COPB1 ATF1 ATG2A NUP155 PSME4 FOXJ3 RC3H2 TRIP6 MTCH2 BRCC3 HMCES PPP6R3 PINK1 TXNL1 EIF3M RPL41 SP3 ILF2 AGGF1 GNG10 EIF5A ZNF518B MRE11 RPS6KA3 TBC1D5 ATP2A2 G3BP2 CAPZA2 DDX5 TK1 NR1D2 RSF1 SEC11A PTPN18 ETFA OBI1 HNRNPH3 NIPBL SRBD1 ZNF507 DKC1 HEXB TMEM126A SENP2 RANGAP1 SERINC1 DCXR HIBCH TOMM5 G6PC3 MED13 IDE FAIM AFDN GALNT1 RPL12 PTGES3 ECPAS RLIM CEBPZ SON NUCKS1 HSPB1 LMAN1 TPR OSBPL5 TONSL SMC3 MTF2 FBXO11 CYBA RPS2 CAPRIN1 CRAT VIM SUPT4H1 TMBIM6 SETX ACSL3 CMTM6 YWHAE FLNC IARS1 TM9SF3 PPP4R1 TBC1D23 OTUD4 AK2 SMARCA1 ATP6V1H SLC75A1 CD109 NPTX1 HSPBP1 KIF1C TENM3 SKP1 METTL14 MMADHC ZNF146 UQCRC2 ZFX TDRD7 CBX3 PPP2R5E DLG1 TRIM28 DIAPH1 MZT1 FASN BOD1 TAF15 KLHL15 NAE1 ATP6V0C VPS35 NPDC1 NINJ1 CPSF3 IFT25 MBOAT2 SLC37A1 GTF2E2 PAM KLF13 FAR1 SF3A3 LAMA5 PSMD12 TRIP12 SAC3D1 MCM4 ANKLE2 TRIM65 SPATA2L DOCK1 NPC1 SLK ATP13A1 SLTM ERGIC2 AP3S1 STXBP3 NCKAP1 CLIP1 TMEM131 NKX3-2 IPO8 MRPS34 HMGCR DNAJC10 COP1 H1-2 PUM3 UBC MSH2 TCEA1 CDC73 WDR18 AGRN ATP13A3 TMED3 CKB UBL4A ARHGEF12 ATP5F1A UHRF1 JUN EIF2AK2 CCT8 COQ8A KLHL5 SET RPS15 PPP1CB NDUFB6 NADK2 SRSF5 SMARCAD1 CDCA2 EXOC2 RFC5 CALU RANBP9 RECQL4 BOP1 NEMP1 NCAPG2 DSG2 PCM1 GFM1 GSPT1 UBB CCNT1 HACL2 DDX21 NEK7 SELENOI CCT7 KIF11 COPS2 CTR9 MAP4 RSL1D1 SRSF7 CCAR1 TAOK1 PJA2 MRPS35 RCN2 ME2 SRP72 RPL36A-HNRNPH2 PTPN13 DNAJA1 API5 XPO1 H2AC6 CMBL SEPTIN7 RAB3GAP2 ETNK1 MSH3 RPL13 RECQL TOM1L1 H2AZ2 HNRNPDL CPSF2 CHD1 STK26 COPA P3H3 JUND RNF14 HIPK3 HSPA5 VRK1 KIF18B PPM1F NCBP1 UCP2 LMBRD2 TRAPPC5 NUP98 IRS2 ZC3H13 SSBP1 XPOT BPTF SNX2 CFAP97 QSER1 RBM39 ZDHHC13 CDC50A PRR36 CDC20 NUBP2 MYO6 RPS11 TIPIN NAP1L1 ADGRL2 PARPBP GNAI1 HNRNPU MPG GIPC1 DHX32 PSMD6 MYEF2 NRDC AASDH MIOS TFAM ZNF326 GPX1 GRINA KPNB1 H2BC21 LARS1 SNX4 FANCI SRP54 TMEM160 UGGT1 ATL2 SREBF1 CHRNA5 HNRNPA2B1 NEDD1 FYTTD1 RPS9 IPO5 SLC38A2 HNRNPD NAP1L4 ZNF121 RAE1 STT3B GOLIM4 RPL3 CRIPT GSTO1 MGST1 DARS1 MASTL PDIA3 NDUFAF8 SLF2 TASOR2 DDX51 TRMT10C POGLUT3 RPS4X PSME3 AKT1S1 SNRPB2 TMEM203 TTC3 GNL3 SGO1 ATP5ME SKI SLC39A4 H2AC25 ERI2 EPS15 ERO1A SLBP PGAM5 SMC4 KPNA4 SFXN1 ZDHHC12 STT3A RNF6 AP3B1 HELLS CAND1 CRCP KIF2A RMND5A NENF HIF1A NUB1 RBIS NME4 RAI14 MBNL1 MPP7 GPC1 MED4 GSK3B KLHL7 DDX50 LRP6 LIN54 HSPH1 RAB18 POMP TGS1 NUP205 CACFD1 RO60 BSG PDXP AARS2 PRR12 CALM1 ARID2 CCNE2 ALG8 PPDPF PREP HMMR FAM111B GOPC RPL5 ATF7IP ICE1 RPL23A DNAJC21 ERLEC1 E2F5 DOCK9 TOP2B PPIE C5orf34 CNIH4 ATXN7L3B DSTN PUSL1 ALCAM PRIM2 HSP90AA1 GART TARDBP ARHGAP10 ANAPC13 EEF1D MYO1B RAB8A AP2B1 ARL1 CRNKL1 YME1L1 MYL12B KRAS PSMG1 ECHDC1 MED14 ARHGAP11A RPS5 HELZ U2AF2 PGM3 COX4I1 RPS29 SMARCA4 SNX14 MORF4L1 MCTS1 FAM91A1 NSD1 FARSA ARL5B COX7B PICALM NHLRC2 GMPS TNPO1 POLR1E LEPROTL1 GTPBP3 SMNDC1 RPL23 DLGAP5 AP3M1 XRCC5 ATXN10 ALG6 ALDH5A1 SLC35B2 SDF2L1 PIM3 BCAS4 CCT3 DEPP1 PLP2 NTHL1 RPS20 AKT3 ATP6AP1 CDC16 SAMM50 ZFR TSN USP9X YAP1 RFC1 HEATR1 ATAD1 COX8A PRPF40A UBE2K FEM1B RAD51AP1 ZNFX1 CCN2 RAPGEF2 RPL27A GPAA1 MAP4K3 ITGAV GPN1 PSIP1 CCDC93 PLEKHH3 ZWILCH RAP1A PARN KXD1 ZNF503 CD320 PTK2 CCT2 PRAF2 HDAC2 FSCN1 H2BC11 NOL8 TOMM70 DNAJC2 PES1 USP1 EEF2 UBLCP1 YBX3 RFC3 EFTUD2 MED1 BCAP29 ERCC6L2 LAPTM4A UBE2S RPS23 PREPL ZYX SNAPC2 CADM1 UCHL1 RHBDD2 DDX18 PPP2CA CNOT1 PDK3 TMOD3 SLC39A6 MDM2 KPNA2 CAB39 KCTD20 ESCO2 DEGS1 AP5B1 UROS LIN7C DNTTIP2 RCE1 TSEN34 HES4 TMEM123 SLC38A1 PTDSS1 GRSF1 RBBP7 RPS14 TRAM1 PLXNB2 SNTA1 SHARPIN RPLP2 HPS5 ADRM1 HECTD1 CIP2A FZD6 SUB1 RPRD1A CALD1 COPE TSNAX GUK1 NUCB2 PDXDC1 POLR2B POLA1 PSMD9 UFL1 UBQLN1 CPD ZNHIT6 PRKDC RAD21 NOTCH3 MIER1 ENPP1 PAXBP1 KRR1 EXOSC6 WAC PRKAA1 U2SURP TXNDC16 SPC25 NDC1 COMTD1 UPF3B ETF1 MAPK9 NDUFC2 NFU1 AURKAIP1 DNAJC12 USP24 MPV17L2 SH3GLB1 ALDH16A1 YIF1A RBM26 LSR FERRY3 ZNF296 INO80E NOC4L NDUFS7 SDC2 ASCC1 USP47 APRT HP1BP3 TEPSIN VCP PAPOLG ABHD11 ZNF746 FKBP3 PNN HSPA4 MARCHF5 SPART TSPAN6 KDM6B CTU2 GFPT1 EML4 HAUS5 OXCT1 NUFIP2 MORC4 PCCA SMAD5 PAFAH1B1 GMPR ABHD8 SPAG9 JMJD8 RPL18 UBE2E1 NDUFS8 ARHGDIA SLC25A23 CHERP PWP1 VPS51 RRM1 CDC7 TAF2 BCAR1 RDX METTL5 PRP4K LARP4 PLCB3 EIF1 PPP1CC PSMD7 LATS1 MTDH BCCIP DUSP3 MYADM UTP6 GOLT1B VIRMA EIF5B HDDC3 PTPRS MFAP3 RACK1 RPL7A GNPAT ZBTB33 DHX15 ZMYM1 PBRM1 GHITM GLRX3 PNPLA2 ANAPC7 OGFR ACTB ACTR10 ATAD2 KIF5B SLC25A10 GMNN NUP133 HCFC1 MGAT1 MORF4L2 AGPS SKIC3 GLO1 RBBP8 SRSF9 SRF ZBTB35 SACM1L ODC1 FGFR1OP2 USP14 PRR13 RNF8 ALDH1B1 PPP2R2A C19orf47 LDHB MEGF8 ROBO1 VDAC3 TRMT1L ACTR2 KMT5B SEL1L COPB2 RABEP1 STK38L TOP1 CDC27 MARCKS CLSPN RPL18A PAICS PHF6 DDX52 FBXO5 RPS25 TNFRSF12A TBC1D15 ISOC2 RPS15A DUSP1 PLEC PPP3CA PFKL MAN1A2 LYRM2 GNL2 HSP90AB1 FBXW11 CENPU SEC62 SPTLC1 NAGLU SMC2 SNX6 LMNA IPO7 IER2 PNPT1 MTREX SRCAP SKP2 ISYNA1 NECTIN2 ITGB1 C5orf22 SSB KTN1 NOP53 PDS5A SRSF11 HACD3 CKAP5 PRIM1 DDX1 SC5D THEM6 CILP2 PRC1 ATG3 MRPS2 FARSB YWHAB BASP1 RPS21 PA2G4 CDKN2A TOP2A FOXK1 ABCE1 ACTL6A GINM1 LUC7L3 PPIL4 ATP11B MCAM UBE3A ZNF770 FMR1 OCIAD1 SLU7 RPAP3 ZNF24 SF3B1 OPA1 MTIF2 NFE2L2 MBTPS2 PSMD14 USP33 SENP6 GPD2 BZW1 H2BC12 TWSG1 STAG1 RNF20 ZMYM4 DEK DHX36 PCNA DPP8 CD47 PIGQ AFG3L2 USP48 EPS8 DNAJC7 ADD3 EIF4A3 INTS2 NCAPG TGFBR1 PLOD2 TASOR VPS9D1 ZNF106 IPO11 SRSF2 HSD17B4 PPAT NUDT21 DHX9 GDI2 DYRK2 ZNF48 HMGCS1 BUB1B ZNF638 THOC1 EEF1G MPST B4GALT5 TM9SF2 PAPSS2 ANKRD17 NAF1 YTHDC2 RPL8 CCDC124 TPP2 H2BC15 RPL27 EIF2S1 CDC6 FBXL3 RBM27 CFD FRMD8 PHKB KLF16 ARPC2 MELK STK38 TCEAL4 NUP107 LARP7 HSPA4L CANX ESD RPL14 SMARCA5 RPS19 PCSK1N RADX AASDHPPT PLS3 CDT1 TCERG1 NFIC YTHDF3 DDX42 CUL4B MCM8 MOB1A PSMD1 SLC6A15 DDX3X MARCHF7 IDI1 H2AC11 THUMPD3 STAG2 RPS8 G3BP1 FZD2 RPL37 KLHL21 SCAMP1 RFNG FZR1 ACOT7 TRIM33 UBR5 BMS1 CKAP2 TMEM184C TSPAN4 GAPDH PDIA6 WDR5 DBR1 MTX1 MAP3K11 FHL3 SCAF11 OXR1 BRIX1 MYL12A PRMT3 CDK1 CNOT12 RAB14 EIF4G2 METAP2 SRPK1 CMC2 TPX2 SRRM2 SYNCRIP IQGAP3 CSE1L SFT2D3 WDR45B ZFAND6 KBTBD2 NME1 TUT4 GOLPH3L UCHL5 H2AX THOC2

Column: 12276_2024_1316_MOESM3_ESM.xlsx-Supplemental_Table_2-Unnamed_2
Genes (1070): AKT3 CXXC5 CSPG4 PHB1 TNRC18 PIK3R2 EPHB1 NARS1 GAA TCF7 BST2 QSER1 CLCN7 GPR153 PGAM1 TMEM59L POLH CCNG1 UCHL5 PRSS23 GUF1 DUSP8 TM7SF3 DNAJA3 PCNA KRT18 SFXN4 PACSIN3 DHRS2 EVA1A FOSB TNPO1 HLTF KTN1 BPTF ARHGAP11A TUBA1A EIF4EBP1 SOX4 MRTO4 CACFD1 AEN PHPT1 RNF41 TPR ADAMTS13 MAPK4 PXMP4 MEGF8 PTGES3 SLIT2 AK2 FTH1 CAV2 ADAMTS2 HDAC5 CBX4 RHOC MRPS26 AP3B2 PLEKHH3 LMF2 PDZD4 TAGLN2 AJUBA CLCN6 HMGN2 GRSF1 TGFB1 LGALS3BP HNRNPH3 GRN IFI35 HLA-DQB1 FAM193A LTBP3 BCLAF1 LDHA BASP1 RAB11FIP1 SARDH OAS3 SOCS3 BCL2L1 AP1M2 EIF3B C1R SLC2A3 UBE3A ATP2A3 UAP1L1 LYAR FJX1 CTSB MED13 TEAD1 CDC42EP4 DYRK1B PMPCA TAX1BP1 STMN4 DDIT4 CACNA1H BAHCC1 NUAK2 CTH NPTX1 ADAMTS1 SLK SMC2 EIF3J ARVCF RSL1D1 TWF1 TMEM132A ADM ECEL1 ENTR1 CIP2A ATP11B KRT8 TRIM47 TSPAN7 AKR7A2 DPH2 SZT2 GART MIDN SINHCAF GM2A SDC2 NACAD SLC2A4RG ZNRD2 CCDC86 BLOC1S1 HMGCS1 TRAP1 ZC3H4 C1RL SOX12 LARP4 ICE1 RASSF4 RUVBL1 NRXN2 USP24 ACSF2 MYC NPC2 EPHB3 KDM6B SMC3 IFFO2 LIMD2 GPRC5A PLXNB1 USP8 PARVA PNPT1 DCTPP1 RCC1 GUSB SSR3 ABCG1 WDR62 KCNQ1 SRRM2 TRIM8 GAL3ST4 ADAMTS16 PDCD2L SGPL1 CARM1 ZFTRAF1 BCOR ACVRL1 NRARP CHMP2A PRKACA CHAC1 ALDH18A1 CCT5 SLC26A11 SGSM2 SLC2A1 HSPH1 JUND F11R STAG2 PCSK1N ADSL LRPPRC PSMC1 HTRA1 GLI3 SLC22A17 SKIC3 WWC1 PGPEP1 SLC25A32 P3H2 CRLF1 TEAD4 FAAH RNF6 PLS3 KIRREL1 IER5 NOTCH1 SACM1L BAX CEBPZ MSX2 SLC7A5 PCNT PRAF2 AHNAK COA7 UTP6 JUNB TWNK PARM1 NUMA1 SAT1 NDRG4 CRTC1 LGALS1 MRPL19 COL6A1 ABCF2 GAL METAP2 ECM1 OGFRL1 PDLIM1 H2BC12 RRAS2 TBX3 TRAPPC9 QPRT ETFB EPHB6 CAV1 PMM2 IREB2 RELB SRPK1 EVC TSPAN9 GNAS IDH2 DNM1 PLK2 NOTCH3 HTRA3 VASH1 MAP1A C2CD4C PXDC1 COL6A2 TRIP10 AGPS MCRIP1 AMOTL2 HSPA9 PLK3 PFDN4 DDX21 PIK3IP1 CDC42BPG SLC41A3 CCDC92 VDAC1 MAPK7 TMT1A SHISA2 RND1 PGF STMN1 NEURL1B HIF1A USP7 UTP20 NRBP2 NOP2 CDK5RAP3 STOML2 AHSA1 SMIM3 SEMA6C TCF19 SLC25A19 MTCH2 OS9 ADAP2 MTHFD2 CARHSP1 CSDE1 JUN TMEM8B ATP1B2 MKLN1 TCTN2 RRM2 WDR90 CBX1 ACHE TMEM164 CDH23 TMEM59 ANXA3 PRR5L MYBBP1A DAB2 MTREX MRPS12 TCP1 TSPAN11 TMBIM4 DUSP1 CPA4 EFTUD2 LMAN1 KIF5B RBP7 YPEL3 PHLDA3 TTYH2 PSMC4 ATP6V0E2 GAMT EIF6 RECQL4 GPC3 CAPN2 LRP1 SNN NRGN ARMC5 H1-0 GGT7 RENBP OTUD4 APOC1 TUBGCP6 MXD4 EIF3I FLNC RRP1 MFGE8 FAM89B PRMT5 PXDN ACTR2 NAA15 GNG4 KANK3 SLC38A10 FKBP4 KCNS3 RETREG3 DDX18 GAS6 CORO2B LATS2 TOP2B IFI27L2 SMS API5 LIG1 MAGED1 DEK ARSD WDR77 TENT5B CEL LIF PHYHD1 MGMT REEP2 FOXO6 NIBAN2 MRPL37 RAC2 B2M ABCA2 MMP2 H1-2 PCYOX1L ITM2C TMSB15A CA11 MRPS23 EBNA1BP2 ITPKB PSD4 NOP16 RTN3 CDV3 RFK ENO1 CALCOCO1 LTBP4 SRM STMN3 PRELID1 ENAH PRMT1 KLHL5 PPA1 HGSNAT RNF157 EMID1 PLPPR2 GRPEL1 FZD9 CPE ANKRD33B MYL6 NYNRIN ZBTB42 CBX5 FNDC10 KRAS SRI PIP5K1A TRIOBP MVP EPHA2 ASNS TTYH3 KLC2 SLC35E2B PRKCSH SYTL1 COL26A1 TRIM58 FAM234A TMEM177 MANSC1 GLRX3 TMEM127 MRPL52 EMG1 CCT8 GDF15 CNN2 THOC2 CEND1 ANKRD1 MRPS15 LUZP1 IER5L APOBEC3C MRPS9 KIAA0319L BBS1 MT2A CENPV EIF3A DIMT1 RNPEPL1 GPAA1 TSC22D1 DNASE1L1 RLIM PTBP3 CHORDC1 TNFRSF10B CCN2 SREBF1 SLC7A1 ILF2 HSPD1 RNF213 CGA AXL COL4A5 PLA2G6 ZCCHC24 SHC2 MAGED2 CDKN2C CIC PAWR YRDC RSF1 HSP90AA1 ECT2 SELENOP RABEP1 BCCIP PIK3R3 NUFIP2 RINL GSPT1 LRRC42 TCF25 MDK TUBA1B C21orf58 COX8A AGRN SORD TIMM10 SLC25A45 NID1 IRF2BP2 DERL3 DDX3X LRRC8A INKA2 SERPING1 ANK1 CCDC85B TSR1 SFXN5 NECTIN2 H2BC5 IL32 FRMD8 EIF1AX PA2G4 SHMT2 TARDBP TP53INP2 HSPA4 ATP13A3 SYNCRIP GLMP UBE2K NPAS1 PTPRS FSTL1 IPO7 CYB5D2 TYMS PRMT3 MRPL3 TRNP1 RAN ZNF76 RHOBTB3 WTIP MARCKSL1 YAP1 XPOT DAGLA CELSR3 NAA50 PPP1R14B SPPL2B CBX3 TASOR NGRN ENO3 SLC16A2 NUAK1 ITGA7 BCL2L11 SLC35B2 BMF ADAMTS8 NIPBL EMP3 DYRK2 GNPNAT1 EFNB1 CABLES2 GSN AP5Z1 NXN GABARAPL1 CTSD HELZ2 PPP2CB EFNB3 SENP6 NTHL1 MRPL21 ROGDI MTDH IRF2BPL TCEAL7 SLC29A4 HAPLN3 H6PD FAM168A PYCR1 KCTD15 FHL2 CABLES1 FAR1 NIP7 PTPN11 SNCG INPP5J FGFR4 SERPINF1 SLC38A2 KREMEN1 CD44 TOB1 NPTX2 MAN2B2 YDJC EHBP1L1 SLC25A42 ABCA3 APOBEC3B PLA2G4C ZBTB4 LAMB2 SSBP2 LZTS3 CTPS1 BMP2 SPATA18 EIF4A1 CYB5R3 CENPF U2SURP CNIH2 ARC RFT1 MTHFR CITED2 PDS5A PCGF5 SENP3 LMF1 KLF13 SYDE1 OLFML2A HSPA5 ACAP3 AMPH FZD8 UNK SCAF11 TMOD1 MSRB3 SRCAP DIAPH3 RTL8C SAMD11 MYRF INCENP DPYSL2 BACE1 EIF2S1 TM7SF2 CARS1 DDB2 LAMC3 ZNF503 TNFRSF12A ICOSLG TIMM44 KCNAB2 EEF1A2 PIK3C2A SLC12A4 UCK2 PRODH ZNF638 AIF1L LRRC58 CTIF POLR1F PSMB7 RALGDS OPA1 HNRNPA2B1 SDC3 GAS1 RAB13 F10 AFAP1 PSMG1 POLD4 WBP1 AJM1 EIF5A CCND1 C12orf57 CDC42EP3 APLP1 SLC22A23 PBXIP1 YARS2 FSTL3 IGFBP7 MRPL22 NECTIN4 USP9X MBOAT1 MPND PCM1 IGSF3 STRAP PRPS1 DNAJC4 GAR1 NFKB2 ATIC HSPB1 ACTN1 PLTP LRP6 ATF3 SEPTIN11 GCHFR MATR3 MDGA1 NOC3L JADE2 DKC1 ESRP2 TUFT1 MAOA EIF5B NOP58 PLEKHB1 TIMM50 ACTA2 CACNG6 ULK1 MELTF CCT4 ACTR1B NPTXR RAD50 TAOK1 SYT11 MGLL CSK MRPL12 MTHFD1L NEFL PRPF40A SOX2 USP43 SSBP4 SRXN1 DFFA KIF26A COL2A1 TINAGL1 TPM1 PKD1 TMEM14A IRF7 CLSTN3 PIANP TSHZ1 NAT10 DEPP1 ARID5A SREBF2 ABCA7 CD82 CLPTM1L CELSR1 KARS1 AP3S1 COMTD1 XPO1 FADS2 CUL4A HSPE1 ARSA ATP5F1B PPP1R15A CNN3 ABR NOXA1 PDCD2 CRIP2 SULF2 CDC42EP1 PRRT3 ZCCHC12 EPRS1 ABCD1 PWP2 UNC5B KLF5 UBE2Q1 TXNRD1 NPM1 LIMS2 SLC25A33 GABARAP PROSER2 RAB32 HBEGF NSUN2 REXO2 TMEM94 FASTKD4 PLAT DBN1 HEY1 FADS1 SERBP1 TFAM ARL2 CPT1A MAN2B1 NDUFA9 SELENBP1 ROBO1 BTG2 SWAP70 ORAI3 TMEM175 PRDX6 RGS10 HEATR1 RHBDL3 SLC68A1 DMKN NRP1 CRIM1 MMP17 EZR ANP32E SMOC1 UBE2QL1 PRDX1 SEZ6L2 CELSR2 ZYX FLOT2 ITM2B CCT7 RTL5 CXCR4 SET ATF4 TECR DCUN1D5 BBC3 C1orf198 ZMIZ1 PAQR4 ZSWIM8 CHD1 THAP4 TAGLN NUCB1 LRRC56 DTX4 PIDD1 TSEN15 CDON YIPF3 SH3BGRL3 PLP2 CRAT HAUS6 NPM3 BMP7 NCKAP1 HDGF RAB5B CD99L2 CCDC157 BMP8B IARS1 NR2F1 GADD45B CAVIN1 BMP4 NAA25 TPP1 PER1 CCT2 DLX4 NAMPT SMC4 DNAJC10 SLC12A7 GAB2 MKNK2 SYVN1 ERFE ADCY6 LRATD2 BUD23 MNT EDA2R E2F7 CCT6A TASOR2 PSMD14 LDHB YARS1 DENND6B CST3 ZNF703 MRC2 TP53I3 UGCG SUSD6 CCAR1 PLD3 RGMA MDM2 SKP2 PSME3 IGF1R MT1X DDAH1 FBLN1 PUM3 SAP30 MEIS3 METRNL PGAM5 C1QL1 TLE3 NR1D1 IFT140 MOB3A MGST3 BHLHE40 TP53I11 IMP4 CGN H2BC21 NXPH4 REEP6 PWP1 USP47 WDR74 NAT14 SLC35E3 NREP STIP1 RTL8A XRCC6 HID1 KANK2 ARHGEF17 DBP TARS1 BSCL2 PTPRU MARCHF3 CDKN1A KRT17 ECE1 TRAPPC6A RRS1 RGS16 POLR1E CD55 EBF4 NAE1 THEM6 MAPK8IP3 ETF1 ADGRA2 ADAMTSL5 PC EHD1 SPEN APBB3 PTPRA CALM3 PNRC1 GJA1 MARVELD1 EIF2S2 SP2 NME3 ZNF770 FAM107B GPX3 NUDC HSD3B7 DAZAP1 WAPL DDX1 FN1 ZRANB2 AKAP12 EGR1 TSKU FDXR ING4 CYBA TCN2 KIF1A NEK6 SMG1 ARHGAP33 TP73 ZDHHC12 DNAH17 THSD4 CYTH3 SPTB HLA-B FOXRED2 KLF16 TPPP FCGRT CTNNAL1 WDR3 SIKE1 CCN1 TUBB3 HCFC1R1 PSMD12 ASF1B MRPL4 ODC1 AIMP2 ISYNA1 PLXNB2 SCN5A C1QBP SLC38A1 SSB ABCE1 GBA1 NUCLEOLIN VWA1 GTPBP4 IFITM1 MMP15 PIP5K1C RIC8A WDR12 DDX47 PNO1 OLFM1 PCDHGA11 DUSP4 RPIA CCT3 FXYD6 SEPTIN3 SLC1A4 TSC22D3 PRR5 PPP1CC PSAT1 IFRD2 HSP90AB1 SESN1 NGFR ZNF146 PBX1 ATP2B4 CALD1 ZNF37A BLVRB RAI14 ACACB NME1 YES1 TIMM23 NOLC1 NEO1 PLXNA3

Column: 12276_2024_1316_MOESM3_ESM.xlsx-Supplemental_Table_2-Unnamed_5
Genes (301): SND1 HSP90AA1 SMARCA5 RPS6 RPLP2 H2BC5 RPL38 RPL37A CAND1 ENO1 NDUFA10 ILF2 MARCHF7 GSTK1 RPL19 CIAO2A BANF1 RPL34 RPL35A WDR82 HIF1A RPL3 RPL31 TYMS RPL24 BTF3 DLD LRRC47 PRPF40A H2AC6 UBA52 EIF3K EIF3M CENPF RPS5 RPS3 CROCC LAMB2 VAV2 VIM RPS14 SOX12 HSPA8 SMG1 RPL30 RPS19 MMADHC EIF3D RPL29 GSTO1 ATP5MG RBM3 PCM1 GPSM1 CKS2 RPSA SMC3 STRAP TKT PSMB7 EEF1A1 HSP90B1 UQCR11 PGD RPS12 SSR2 EFTUD2 LMAN1 PHB2 AHNAK ABCB7 H2BC11 NDUFB5 COX7C ID3 CCT4 PLXNB2 LAMA5 DEPP1 NDUFB10 FLII TTK SMC2 CALM2 TRIM41 PRC1 CDC5L HCFC1 PIK3C2A GSTP1 RPS25 KIF5B OSTC MEGF8 RPL14 GAPDH NKX3-2 ACTG1 EIF3L NDUFA1 RAD50 CCN1 ZNF703 LDHB H1-2 EEF2 NUCB2 TPR KRT17 KIF23 PRDX1 LRP1 RPL13A RPL22 CSE1L YME1L1 KPNA2 NUFIP2 RPL36 ATXN2 ATP5MC2 RETREG3 RBX1 PIDD1 PSMC5 COX4I1 U2SURP CNOT12 TFRC WAPL TPX2 FBL RPL37 THOC2 AHSA1 CIRBP EIF4G3 SNRPD3 RPL41 CCT8 SMC4 PCBP2 AKR1B1 ZNF213 ANKRD1 RPL12 EXOSC6 UHRF1 RPL7A RPL27 SNRPD2 RPL9 PALM EIF3H UBL5 TMEM33 GNG5 MRPL37 KIF1C KIF2A CANX SEC63 CDKN2A H2AC8 SEC61G NPTX1 IPO7 NACA RPS9 RPL32 PPA1 KTN1 HSPD1 MTREX SLC25A5 EIF1 JPT1 ARHGAP10 IRS2 SDC3 NCAPD2 UBA6 CCT3 EPRS1 RPS11 HSPA4L KRT18 RPAP3 ATP5PB RPL5 RPS16 EIF3F ZFP36L2 SCAF11 TIMM50 SLK H2BC12 CCT7 CS RPS13 TPT1 RPL11 MYBBP1A INSR CAD H2AX ERGIC3 SLC25A3 RPS8 BCLAF1 ALDOA SH3PXD2A ATP5MJ EIF4A1 RPS24 KHNYN NAP1L1 KIF11 HSP90AB1 H2BC21 EFHD2 RANGAP1 ENTREP3 SHMT2 TXN ZDHHC12 JMJD8 TAOK1 RPL28 PABPC1 TOMM7 RPS21 RPS15A EEF1D NRARP YAP1 TOP2A SKIC3 ATP5F1A IDE HLTF AHCY ID4 H2AC11 RPL26 DHPS ALDH18A1 HINT1 RPLP1 RPL8 RPL22L1 SETX RPL10A ANXA2 PRKAG1 EIF2S3 PEA15 EP400 TMEM258 DEGS1 IMPDH2 EEF1G SF1 DDX21 RPL4 SLC3A2 TUBA1B NAA15 RPL18 RAC3 RPL23 CEBPZ SELENOH IPO5 PSMA2 RPS23 RACK1 PDK2 COX7B PLD3 H4C8 TMBIM6 FKBP4 NDUFB4 RPS4X LTA4H ECT2 MAP3K11 IFITM3 RPS20 UBE2C PSMB4 SLC39A1 ETNK1 NME1 RPL27A NIPBL SMG6 HMMR NONO PFDN5
